Source: Rummagene, which extracts columns of genes from supplementary tables. Genes are given as human symbols even where the study used another organism, and not in the table's order.

Genes (20): APOE ARID1A GCKR GPAM GSTA2 MAST3 MAU2 MTARC1 MTTP PDIA3 PNPLA3 PPP1R3B REEP3 RSPO3 SPATA31H1 TM6SF2 TNFSF10 TNKS2 TOR1B TRIB1
Column: 41598_2024_68271_MOESM1_ESM.docx-1-Nearby_gene

Paper: PMC11294342
